Paper: PMC3574226
Gene lists read by software from the paper's tables and supplementary files (Rummagene). Names were converted to human gene symbols, whatever the organism studied; row order is not kept.

Column: v1.xml-Table_1-Unnamed_0
Genes (23): L1CAM POU5F1 MAP1B TERT TUBB3 NEFL NEFM SOX2 NEFH GFAP CDH2 NANOG NRP1 OLIG2 GNAL CDH1 NCAM1 MAP2 ACTB BEX1 MAP1A INA MKI67
